Source: Rummagene, which extracts columns of genes from supplementary tables. Genes are given as human symbols even where the study used another organism, and not in the table's order.

Genes (6): C6orf47, MSH5, CLIC1, PRB3, BAG6, GPANK1
Column: ijbsv07p0715.nxml--Unnamed_0
Caption: by Morus alba extract alleviated the alterations of retinal neurotransmitters in diseased groups (Table **2**)  Retina neurotransmitters of pups of hypercholestoremic and diabetic mother protected by Morus alba extractG0G1G2G3G4G5G6G7

Paper: PMC3119844
